Paper: PMC12729702
Gene lists read by software from the paper's tables and supplementary files (Rummagene). Names were converted to human gene symbols, whatever the organism studied; row order is not kept.

Column: biology-14-01641.nxml-Table_4-Variables
Genes (5): ABCA4, ELP1, FLT3LG, LIPG, PI3
